Paper: PMC8015453
Source: Rummagene, which extracts columns of genes from supplementary tables. Genes are given as human symbols even where the study used another organism, and not in the table's order.

Column: Neurosciences-23-104.nxml--Level
Caption: **Table 2**  Spinal canal diameter variability between males and females at different cervical spine levelsMean±SD (mm)All patientsC3C4C5C6C7
Genes (5): C3, C7, C6, C5, C4A
